Paper: PMC10884844 (part 3 of 4)
Source: Rummagene, which extracts columns of genes from supplementary tables. Genes are given as human symbols even where the study used another organism, and not in the table's order.

Column: mmc1.xlsx-Tables1_Metabolic-related-Unnamed_54
Genes (85): ACSL5 ADAM10 ADCY2 ADCY7 ADCY9 ADH7 ALDOA ATP6V0C ATP6V0D2 BBC3 C1QA CACNG4 CAMK4 CCNB1 CCND2 CCNE2 CD7 CDC42 CDKN2B COX6A1 COXFA4L2 CRK CYP3A43 DCPS DDB2 DDX23 EGFR FABP5 FGF2 GNPAT GPAT3 GUCY1A2 HCK HLA-DQA1 HLA-DRB3 HSP90B1 IGSF5 IL1B IL6 ITGA10 ITGA8 KLRC2 KRAS L1CAM LAMA5 LRRC4C MAPK10 MAPK14 MET MYH4 MYLK ODC1 OR2H1 PDCD6IP PDGFC PI4KA PIK3C2G PIK3CA PIK3CD PIK3R2 PIK3R3 PIK3R5 PLA2G2C PLCB3 PLCG2 PRIM2 RALA RBX1 RPS27L SERPINE1 SGCB SYK TAAR6 TAB2 TGFB2 TGFBR1 TP53 TPM3 TRAF2 UGT1A5 UGT2B17 UPB1 VEGFA WNT16 ZYX

Column: mmc1.xlsx-Tables1_Metabolic-related-Unnamed_55
Genes (87): ACTN2 ADIPOQ AK5 ARSA ATP5MC1 ATP6V1B2 BCL2L1 BDNF BMP5 BTK CACNA2D4 CACNG2 CALM3 CAMK2A CCND3 CD5 CDH1 CDK4 CDKN1B CSNK2B CYP1A2 DHRS4L2 DLD FABP6 FAS FGD1 FZD2 GNPAT GP6 GSK3B GSTK1 H3-3A HLA-DQA2 IBSP IFNB1 IL1B IRAK2 IRF7 ITGA10 ITGB8 LDLR MAPK11 MAPK12 MYH7 NEDD4L NF1 NFKB2 NLRP3 NTSR2 PAK1 PAPOLB PDGFA PEX2 PIK3CB PIK3CG PIP4K2A PLCB1 PLCE1 PLG PLK1 PPP2CB PRKCA PRKCB PRKCE PRPF18 PTGDS PXN RAP1B RASGRP1 RELA RPS3 SEMA3C SGCB SH2B2 SMAD9 SSX2IP TAP2 TGFB1 TH TNF TRAF2 TUBAL3 TXNRD2 UGT2B15 YWHAG YWHAH YWHAZ

Column: mmc1.xlsx-Tables1_Metabolic-related-Unnamed_56
Genes (83): ACTN3 ADCY1 ADCY5 ADCY6 APLNR ARAF ARHGDIA ATP5PB ATP6V1B1 BMP6 C1R C2 CACNG2 CBLB CCNB1 CDC5L CDK4 CDK6 CHRM3 CMPK1 COX7A2L CRKL CSF2RA CTNNA2 CTSD CX3CL1 CYCS CYP1B1 CYP2A6 DCP1B DLAT EGF FABP7 FGF22 FHIT G6PC2 GAB2 GIT1 GMPR GNA11 GNAI3 GNG7 HLA-DQB1 ICAM2 IL1R1 IRAK1 ITGA8 KIR2DS4 LAMB1 LEFTY2 LPCAT4 MAG MAP2K2 MYH6 NLRP1 OR7G2 PDGFB PIK3C2A PIK3R1 PIK3R3 PIP5K1C PLA2G12A PLA2G2D PLA2G4E PPP1R12A PXMP2 RAC2 RAF1 RAP1B RDH16 RPS2 SGCD SIAH1 SLC25A31 SOCS3 SOS2 SRC TANK TUBA3E UQCRH VEGFD VTN YWHAE

Column: mmc1.xlsx-Tables1_Metabolic-related-Unnamed_57
Genes (79): ACSL5 ADCY3 ADCY7 ADH6 ALDOB ATP5F1E ATP5MC3 ATP6V1C1 ATP6V1D BLNK C1QC CALM3 CAMK2B CASP9 CAV1 CBLC CCNE1 CD55 CDKN1A CTSB CXCL12 CYCS CYLD CYP2A7 DAG1 EGLN1 EPO FGF21 GNG5 IFNA5 IL23R IRAK1 IRS2 KRAS LAMB4 MAP2K3 MRPL13 MYH9 MYO10 NAIP NEDD4L NFATC2 NFKB1 NLK NME5 NMUR1 OR7G3 PAK3 PDE3A PDGFB PDGFD PEX26 PIK3CD PIK3R2 PLA2G12A PLA2G4E PLCB3 PLCB4 POLR3K PPP2CA PTEN PTPN11 RALBP1 RHOQ SERPINC1 SF3B5 SGCG SIAH1 SKIC8 SMAD7 SRC TAPBP TBL1Y TGFB3 TRAF1 UGT1A9 UQCRFS1 VCAN YWHAG

Column: mmc1.xlsx-Tables1_Metabolic-related-Unnamed_58
Genes (78): ACAP3 ACSL1 ACTN4 ADH7 ADIPOQ ANAPC13 ARSB ATP5MC2 ATP6V0C ATP6V1A BIRC2 C1S CACNG3 CALML5 CAMK2D CBL CD8A CHUK CNOT8 COX5A COX8A CTNNA1 CTNNB1 DDB1 DNTT EGF FOS G6PC2 GPAT4 GPR83 H2BC12 HLA-DPA1 HLA-F IFNA4 IL12A ITGA6 KRAS LAT MYH3 MYH8 MYL9 OR10A2 PDE7B PDGFRA PEX3 PIK3AP1 PIK3R3 PLCG1 PPP1R12A PPP2R1A PRKAG1 PRKCA PRKCB PTPN11 PTTG2 RALGDS RASGRP4 RDH5 ROCK2 RPL17 RRM2B SEMA5A SGCA SNRNP40 STEAP3 TBXAS1 TCF7L1 TNR TP53 TRADD UGT2A1 UQCRC2 VHL WASL WNT5B XCL1 YWHAE YWHAH

Column: mmc1.xlsx-Tables1_Metabolic-related-Unnamed_59
Genes (77): ACTN1 ACTN2 ADCY8 AGRP ALDH1A3 ARHGDIB ARHGEF11 ATG5 BAD C3AR1 CAMK2G CCNB2 CCND1 CCNE1 CD47 CD8B CDK4 CDK5R1 CHKA CHMP5 COX10 COX7C CREB3L3 CSF3 CTNNB1 CXCL2 CXCL5 CYP1A2 DET1 E2F3 GABRQ HLA-DPB1 HSP90AA1 IFNA2 IL9R ITGA8 LAMA2 LDHA LTB4R2 MAP3K2 MAPK13 MOS MYH11 MYH2 NFASC NFATC2 NFKBIA OR10V1 PAK1 PAPOLG PDE5A PEX6 PIK3CG PIK3R3 PIP4K2C PLA2G4A PLCB4 PLCG1 PNP PPP2R1B PPP3CB PRKAR1A PRKCA PRKX PRPF31 RAF1 RPL15 SHC2 SHC3 SLC27A6 SYK TCIRG1 TGFB3 TP53 TPM3 UGT2B10 YES1

Column: mmc1.xlsx-Tables1_Metabolic-related-Unnamed_60
Genes (77): ACTN4 ADCY2 ADCY5 ADCY9 ADH6 ALDH3B1 ARAF ARAP2 ATP5MC1 BCL2 C3 CAMK2A CCND2 CDKN1B CLDN10 COX8A CXCL11 CYCS DCC DNM1L E2F2 E2F3 ERN1 FER FGR G6PC1 GJA1 GNS HLA-DQA1 HLA-DRB1 HLA-E HMGCS2 HSP90AB1 ICAM1 IL1B IPPK KCNMB1 LAMA2 MAP2K1 MAP2K2 MAX MPL MYH10 NFATC1 ORC3 PDC PIK3R3 PLA2G4E PLCB3 PLCG2 PLG PLPP1 POLD4 POLR1B PPID PPP3CA PRKACA PRKAG1 PRKAR2A PTEN PXMP4 RIGI RNF7 RPL36A SGCB SMAD6 SNW1 SV2A TAP1 TGFB2 TNF TP53 TPM3 UGT2B7 UQCRC1 VEGFD YWHAG

Column: mmc1.xlsx-Tables1_Metabolic-related-Unnamed_61
Genes (75): ACTN1 ACTN3 ADCY1 ADCY6 ALDH3B2 AR ATP5PB BAIAP2 BCL2L1 BIRC2 BMPR2 BTK C1QB C3AR1 CACNG2 CALM3 CALML3 CARD11 CCND3 CD44 CDKN1A CLDN8 COX7C CREB3L4 CRK CXCL6 DCC DHX15 DUSP10 E2F2 E2F3 EHHADH G6PC1 GJA1 GNAI1 GNAQ GNB3 GUCY1A2 HBEGF HLA-DQA2 IFNA1 IL1R1 IQSEC2 ITGA2 KCNMA1 KIR2DS3 LILRB3 MAP2K1 MAP2K7 MYC MYH4 MYL3 NLK NRXN1 OCLN OR7A10 PEX10 PGM1 PGR PIK3CA PIK3R1 PIN1 PLPP2 PNPLA4 PPT2 PRKAR1B PRKCA RPL12 SDHD SHISA5 SPRED2 TAB1 UGT2A1 UPP2 YWHAE

Column: mmc1.xlsx-Tables1_Metabolic-related-Unnamed_62
Genes (73): ABCD2 ADCY5 ADCY7 AGTR1 ALDH1A3 ARHGEF12 ASIP ATP5F1E ATP6V1E1 BDKRB2 BIRC2 CACNG3 CALM3 CAMK2B CCNA2 CCNB1 CCR2 CDC42 CFD CLDN2 CREB3L3 CTNNA3 CTPS2 CYP3A43 DAG1 DNASE2 DNM1 E2F2 EGF FGF9 FHIT GDF6 GNAS GNB2 GPI HLA-DPA1 HLA-DQB1 HLA-DRA HLA-F HSPA8 HTR2A IFNA5 IL2RA IL6 IRS1 ITGB8 LYPLA2 MAP2K6 MAPK9 MAVS MYH7 OR13C5 PAK2 PIK3CA PIK3CB PIK3CG PIK3R2 PIK3R3 PIK3R5 PRKACB PTTG2 RAET1G RHOA RPL13 SDHB SDHD TNNT2 TRAF4 UBC UBE2U UGT2B4 UQCRHL WBP11

Column: mmc1.xlsx-Tables1_Metabolic-related-Unnamed_63
Genes (72): ACTB ACTN2 ADCY3 ADCY5 ALDH3B1 ATP5F1A ATP6V1B2 BMPR1A BUB1 C1QA C3 CACNG3 CAMK2D CAMKK1 CCL24 CCL25 CCNG1 CLDN6 COX5A CSF1R EREG FGF8 FGFR2 GALR1 H2AC11 HLA-C HLA-DPB1 HNRNPU HSP90B1 IFNA17 IFNA4 IFNK IRAK3 ITGA6 KIR2DL4 KITLG LMO7 MAPK10 MARCKS MET MYH6 MYL2 OR9G4 PDE1C PEX7 PIK3CA PIK3CB PIK3CD PIK3R1 PIK3R3 PLA2G2C PLA2G3 PLCB4 POLR2J2 PPARG PPP1R17 PRKACG PTPN1 RHOA RPL41 SDHB SDHC SFN SORT1 SOS2 TNXB TUBA3C UBE2Z UGT1A9 UGT2B17 UNC5D UQCR11

Column: mmc1.xlsx-Tables1_Metabolic-related-Unnamed_64
Genes (73): ACSL5 ACTN3 ADCY2 AGPAT1 AGTR2 ALDH3B2 ARAF ASAH1 BACE1 BCL2 BMPR1B C1R CAMK2G CAMKK2 CANX CCNE1 CDA CDK6 CRKL CSF3 CTNNBL1 CYSLTR1 DHDH DHX58 E2F1 FGF7 FGFR4 FYN GNAI2 GNAI3 GNAQ HLA-B HLA-DOA HLA-DQA1 HLA-E IFNA2 IFNA21 IL6R ITGA6 LAMA3 LYN MAP2K1 MYH9 MYL9 NCF1 OR10H5 PIK3CB PIK3CD PIK3R2 PINK1 PKMYT1 PLA2G2C PLA2G3 PPARD PPP1R12A PPP3CB PRKACA PRKCG PRKX PTPN11 PTPN6 RPL10 RPS6KB1 SDHC SHH SOS2 SPDYA SRD5A2 SRGAP2 TGFB1 UBA7 UGT2B15 UQCRQ

Column: mmc1.xlsx-Tables1_Metabolic-related-Unnamed_65
Genes (70): ACP1 ACSL1 ACVRL1 ADCY1 AP4E1 ARAP3 ATP6V1B1 ATP6V1G3 BCL2L1 C1QC CALML3 CALML6 CCNB3 CDK1 CDK6 CLDN5 COX7B CREB3L2 CRKL CYP3A43 DNAH2 FGF6 FGFR3 GNA14 GNAO1 GNG4 GSTO2 GUCY1A2 HLA-DOB HLA-DQA2 HNRNPK IFNA6 IFNLR1 IRS4 ITGA2 KIR2DS1 LAMA2 LAMB4 LCP2 MC1R MYH8 MYL3 NCK2 NT5M OR4P4 PARD6A PDCD1 PEX13 PIK3CD PLA2G2D PLCG1 PLCG2 PLN PRKAB2 PRKACA PRKACB PRKCD PRKCG PTPN6 RAF1 RASGRF1 RPL39 RPS6KB2 SEMA6C SSTR5 TBK1 TFDP1 TGFBR2 TLR4 VHL

Column: mmc1.xlsx-Tables1_Metabolic-related-Unnamed_66
Genes (70): ACSL3 ACVR2B APBB1 APC ASAP2 ASAP3 BCL10 BIRC2 CCDC6 CCND1 CDC42 CDK2 CFI CLDN1 COX7A1 COX7B DUT ESPL1 FGF5 FGFR1 GAB1 GALNS GNAZ GNG3 H3C7 HLA-DQB1 HTR2C IFNA7 ILK ITGA1 KIR2DL2 LAMA2 LPCAT2 MAPK9 MYH11 OR2C1 PAK5 PDE1B PEX12 PIK3CD PLCG2 PLD1 POLA1 PPP3CA PRKAB1 PRKACG PRKCB PRKCG PRKCH PTPN1 RPL11 SCD5 SDC3 SEMA6B SHC1 SHC2 SLC25A6 SOCS2 SSTR4 STING1 TAB1 TGFBR1 THBS1 TNNT2 TRA2A UBA1 UGT1A9 UGT2B10 WNT3A ZBTB17

Column: mmc1.xlsx-Tables1_Metabolic-related-Unnamed_67
Genes (72): ACOX1 ACSL4 ACVR2A ADCYAP1R1 ANAPC10 AP4M1 ATF4 ATP5PF ATP6V1C1 CACNG5 CAMK4 CCNG2 CDK1 CDK2 COX7A1 COX7A2 CSF3R DVL3 EHHADH FGF14 FGF3 FYN GNAI1 GSTO2 HLA-A HTR2B ICAM1 IFNA1 IFNA8 IFNW1 IL4 ITGB8 KIR2DL3 MAPK10 MAPK11 MAPK3 MET MITF MYL2 NCOA4 NFATC2 NRXN2 OR1F1 PAK3 PARD3 PDE3A PIK3CG PLA2G12A PLA2G2C PLA2G2D PLCZ1 POLR3H PPP3CB PRKAA2 PRKACB PRKAR2B PRKCA PRKCD PTEN RAB11B RAPGEF1 RIPK2 RPL8 SERPING1 SHC2 SNRNP200 SP1 SRC TGFB2 TNF UBE2NL UGT2B7

Column: mmc1.xlsx-Tables1_Metabolic-related-Unnamed_68
Genes (69): ACSL3 ACVR1 AGPAT2 ATP6V0C AZI2 CACNG4 CALM3 CAMK2A CCND3 CD2 CDC42 CISH CLDN10 COX6B2 COX6C COX7A2 CYCS DVL2 ESPL1 FGF17 FGF4 FOS GNG10 GRB2 H4C4 HDAC1 HSPA1L IFNA10 IL7 INS ITGA6 ITGB8 KLRC4 KRAS MAP2K2 MAPK11 MASP2 MYH10 MYL3 OR1D2 PDE2A PEX14 PI4KB PIAS4 PIK3CG PIK3R1 PIK3R3 PLA2G2D PLA2G4F PLCG1 PLCG2 PRKACG PRKCE PSAPL1 RAB11FIP5 RAC2 RHOA RPL9 SEMA3D TGFB3 TLR2 TP53 TSC2 TSHR TUBB8 UCKL1 UGT2B10 UGT2B4 UQCRHL

Column: mmc1.xlsx-Tables1_Metabolic-related-Unnamed_69
Genes (69): ACSL4 ACTN2 AGXT AIRE ANAPC10 ANAPC11 ARPC2 ATP5F1A BAD BCL2 BCR BMP4 CALM3 CAMK2A CAMK2B CASK CD37 CDC26 CDC42 CDK4 CHP1 CLDN16 COX4I2 COX6C CSF2RA CXCR3 CXCR4 EPHB4 FCGR2C FGF1 FGF16 FOS GNAI2 GRIK1 HLA-DRB1 HSPA1B IDUA IFNA13 ITGA2 MAP2K2 NFATC1 NFYC NLRX1 OR10A4 PDE1C PIK3R1 PLA2G12A PLA2G2A PLA2G2D PLD1 POLR2J3 PPP1CC PPP3CA PRKAA1 PRKCQ PTPN6 RBSN RPL13A SDHA SH3BP2 SORBS1 TCF7L1 THBD TNNT2 TUBA8 UBE2J1 UGT2B17 UGT2B7 WNT16

Column: mmc1.xlsx-Tables1_Metabolic-related-Unnamed_70
Genes (65): ADCY3 ADSS1 ATP5F1B BID CALM3 CALML6 CAMK2B CD2 CHKB CLDN23 CLDN8 COX17 COX7A2L CSF3R CYBA DAAM1 DSP E2F5 EPHB6 ESAM FBXO4 FGF10 FGF2 GNAI3 GNG11 H4C12 HDAC2 HLA-DRA HSP90AA1 IDS IFNA14 IL9 INPP5E IRAK4 IRF7 ITGA1 LAMC3 LYN MAP2K1 MAP2K2 MAPK13 MYL2 NECTIN2 NFATC2 OR5B3 PDGFA PDGFRA PIK3CA PIK3CG PIK3R2 PLCG2 POLR1A PPP1CB PRDX1 RAC1 RAD21 RBM22 RPL7A SLC25A5 SLC2A4 TRAF6 TSHB TTN UGT2B15 UGT2B4

Column: mmc1.xlsx-Tables1_Metabolic-related-Unnamed_71
Genes (60): ACTB ACTG1 ACTN4 ADA ADCY4 AGAP1 ATP5F1B ATP6V0C BMP2 BUB1B CACNA1D CAMK2D CBLC CD3D CDH1 CHD8 CLCF1 CLDN2 COX5A COX6B1 COXFA4L2 DES FGF11 GNGT1 GRIK2 HLA-DRB1 HSP90AB1 HSPA2 IFNA16 IL7R KIT LYN MACROH2A2 MADCAM1 MAP2K1 MAP2K2 MTOR NFATC1 NFYA OR7D2 PDGFB PECR PIK3CB PIK3CG PISD PLA2G12A POLR3B PRKCD PTPN5 PTPRC RNF125 RPS26 SEMA4D SLC25A4 SV2B TGFB1 TGFB2 TP53 TUBA4A UGT2B17

Column: mmc1.xlsx-Tables1_Metabolic-related-Unnamed_72
Genes (59): ACSL1 ACTN3 ACVR1C ADCY2 ADCY3 ANAPC11 ATP5F1C ATP5PF CACNG5 CAMK2G CD3E CDC27 CGN COX6B1 CTNNA3 CX3CL1 DNM3 E2F3 ENTPD4 ENTPD8 FAS FGF21 FRAT1 FZD3 GALC GRIK3 H4C6 HLA-DRA HSPA1A IL12RB1 IL17B IL4 IQGAP1 ITGA10 ITGA6 KIR2DS5 MAP2K7 MAPK1 MAPK3 MAPK9 MKNK1 NCSTN NFYB OR56B4 PIK3CG PIK3R1 PLA2G4A PLD2 PRKCG RPS27 RPS6KA2 SDC2 SEMA4B TCF7L1 TNC TRAF5 UBE2A UGT2B15 VAV3

Column: mmc1.xlsx-Tables1_Metabolic-related-Unnamed_73
Genes (59): ACTN1 ACTN2 ADCY1 ADCY2 AGAP2 ATP5F1C CACNG4 CACYBP CASP9 CD38 CDC27 CLDN6 COL11A1 CXCL12 DFFA DVL1 E2F2 E2F4 FGF12 FOXO1 FYN GNGT2 GNPTG GRAP2 GRIA4 H2AZ2 HLA-F HRAS IL12B IL1R2 ITPA MAP2K3 MAPK10 MARCKSL1 NECTIN1 OCRL OR13F1 PAK1 PAK2 PCYT1B PEX11A PIK3CA PIK3R1 PIK3R2 POLE2 PRKACA PRKCQ RAC1 RAC3 RB1 RCOR1 RPS25 RPS6KA3 SDC4 SOCS2 TGFB3 TRAF3 UBB ZMAT2

Column: mmc1.xlsx-Tables1_Metabolic-related-Unnamed_74
Genes (55): ACOX1 ACTN3 ADCY1 ADCY4 ARFGAP1 ATP6V1F CBLC CCND2 CCR10 CD3G CDC42 COX7B2 CTSB CUL1 CYCS FASN GPAT2 GRB2 GRID1 GSN H4C3 HUWE1 IL13 IL5 ITGA2 ITGA8 KIR3DL1 LAMC3 MAGED1 MAPK1 MAPK9 MYL11 MYL9 NEU1 OR13C4 PDE8A PDGFRA PIK3CA PIK3CB PIK3R2 PLA2G5 PLCB2 POLR1C PPP1CC PRKACB PRPF6 RPS29 SDC1 SEMA4F SKP2 SP1 TGFB1 TUBA1C UQCRHL XCL1

Column: mmc1.xlsx-Tables1_Metabolic-related-Unnamed_75
Genes (57): ARAP1 BMP7 CACNA2D3 CALML6 CD1B CDC25B CDK2 CHP1 COL11A2 COX7B2 COX8A CRK CTNNB1 CUL1 CXCL5 CYC1 DFFB DHX16 ECI2 F11R FGF13 GAB2 GNAQ GRID2 H4C11 HLA-E IL12RB2 IRF3 ITGA1 ITGB8 KIR3DL2 LCAT M6PR MAPK11 MAPK13 MAPK3 NFATC2 OCLN OR13C3 OSMR PDE9A PHKG1 PIK3CB PIK3CG PIK3R2 PLA2G12B POLE4 PPP1CC PRKN RHOA RPLP1 TGM2 TJP1 TJP2 TRAF2 TYRP1 UBE2B

Column: mmc1.xlsx-Tables1_Metabolic-related-Unnamed_76
Genes (54): ADCY3 ANPEP ATP6V0A2 BAD BMP8B CACNG5 CALR CASP3 CASP8 CCNE2 CDC25C CDC34 CHMP4B CHP1 CLDN5 CRLS1 CROT CXCR4 GUSB H4C2 HMMR HSP90AB1 IKBKG IL10 IL11RA MAP2K1 MAP2K2 MAPK10 MC1R MYH7 MYL12B NFATC1 NOX1 OR2T11 PDE1B PI4KA PIK3CA PIK3CD PLA2G12B PPP1CB PVR RBX1 RPS27A RRM1 SDHA SLC25A6 SMAD3 SPHK2 TTN TUBB1 U2AF1 VAV3 WNT4 XCR1

Column: mmc1.xlsx-Tables1_Metabolic-related-Unnamed_77
Genes (52): ACSL3 ACTB ACTG1 AP3S2 CACNA1C CACNG4 CBLC CCNB2 CCND3 CD1C CLDN1 CLDN19 COX7C CXCL11 CYCS DCTN1 EPHB1 GPD2 HLA-DMB HLA-DPA1 HLA-DRB1 IFNA17 IL12A IL20 INS LAT LYN MAP2K1 MAPK11 MAPK13 MAPK8 MYH6 NUDT9 OR13C8 PIK3CB PPP1CA PRKACG PRKAR1A PRPF38A PTPRC RPLP0 RRM2 SDC2 SMAD4 SRC TGFBR2 TP53 TSPO UBE2D1 UQCRB WNT10A ZFYVE9

Column: mmc1.xlsx-Tables1_Metabolic-related-Unnamed_78
Genes (53): ACAP2 ACSL4 ANAPC2 ARHGEF12 ATP1B4 ATP6V0D1 BMP5 CACNA1C CASP3 CASP7 CD1D CDK6 COX6A2 CPEB1 CRKL E2F3 EPHA8 FASLG GLA GNAS GNG2 H4C8 HLA-DPB1 HNRNPC IFNB1 INHBE IRF9 ITGA10 ITGA6 MAP2K1 MAPK3 NECTIN2 OR2T4 PDGFA PHKG2 PIK3CD PIK3R1 PLCB2 PLPP3 POLD1 POLR2B POLR3D PRKAG1 RAC2 RASGRP2 RHOA ROCK2 RPS28 S1PR5 SDC4 SOS1 TRAF1 UBA3

Column: mmc1.xlsx-Tables1_Metabolic-related-Unnamed_79
Genes (49): ADCY2 BAX BMP6 CD1E CDC25A CDH1 COL5A3 COX6A1 COX6A2 DDX5 DES DNAL1 E2F2 EPHB3 GDA GGA3 HLA-DMA HLA-DQA1 HRAS IFNA17 IFNA21 IFNAR1 LIMK2 MAP2K7 MAPK1 MAPK11 MAPK3 MC3R MPDZ MYLK2 NT5C3A OR52B6 PDGFB PIK3CD PIK3R2 PLA2G2A PLCB1 PLEKHO2 PRKAR2A PRKCI PTEN RPS24 SLC25A5 TCF7 TFDP2 TGFB3 TGFBR1 UBE2E1 VPS25

Column: mmc1.xlsx-Tables1_Metabolic-related-Unnamed_80
Genes (49): ACTN4 ANAPC2 ATP6V0A2 CACNA1F CALML3 CD1A COX6A1 CSNK1A1L CXCL10 CXCL6 DHX8 DPYS EPHB2 GAB1 GYS1 HLA-DRA HRAS HSP90B1 IFNA6 IFNAR2 ITGA2 ITGA8 LIMK1 MAD2L2 MAP2K2 MAP2K7 MAPK1 MAPK13 MC2R MYH7 OR3A1 PDGFRA PDIA3 PIAS2 PIK3CA PIK3CG PLCB3 POLD2 POLR2A PRKAR1B PRKCI PRKDC RAB22A RAP1A RPS9 THBS3 UBE2E2 UQCRH ZFYVE16

Column: mmc1.xlsx-Tables1_Metabolic-related-Unnamed_81
Genes (49): ACTN4 ADCY1 CACNA1S CCNB1 CCNE1 CLDN15 COL6A6 COXFA4L2 DPYD EFNA4 EHD1 EXOG FUCA1 GABRR2 GYS2 H4C13 HLA-DQA2 HSPA6 IFNA21 IFNA7 IKBKG IL4 ITGA1 MAD2L1 MAP2K5 MAP2K6 MET MPL MYH6 NECTIN1 OR2AT4 PFN3 PIK3CB PIK3R3 PLA2G4A PLCB4 PLCG1 POLE PRKACA PRKCB RSL24D1 SLC25A4 SYK TCF7L2 THBS3 TICAM2 UBE2D2 UQCRFS1 UQCRH

Column: mmc1.xlsx-Tables1_Metabolic-related-Unnamed_82
Genes (47): ACE ADCY4 ANAPC4 CACNA1S CACNG5 CCL27 CCNE2 CCR9 CD99 CDC20 DHX38 EFNA3 FGF23 GNAL GRIA3 H2BC11 HLA-DOA HLA-DQB1 HRAS IFNA6 IFNA8 IL1B IL4R INHBE INPP5D MAP2K3 NPC2 PDE6B PIK3CG PIK3R1 PLA2G4D PLCB3 PLCG2 PLD1 POLR2D PRKACB PRKCG RAP1B RPS23 RPS6KA2 TEC TGFB3 THBS2 TNF TYMP UQCRC2 UQCRFS1

Column: mmc1.xlsx-Tables1_Metabolic-related-Unnamed_83
Genes (49): ACTN1 ADCY4 AIFM1 ATP2B2 ATP6V0D1 CACNG4 CCR2 CKS1B CLDN22 GNAQ GSK3B HLA-DOB IL5 IL6 INHBB IRAK1 ISY1 LEPR LIMK2 MAPK1 MAPK9 MECOM OR4F15 PDE7A PIK3CD PIK3R1 PIK3R3 PLD2 POLR2C PPP1CC PRKCA PSME1 RAC2 RALB RAPGEF1 RPS8 RYR3 SDC1 SHC2 SMAD2 THBS2 TNC TRPV1 TYROBP UBE2D3 UMPS UQCRC1 UQCRC2 WNT1

Column: mmc1.xlsx-Tables1_Metabolic-related-Unnamed_84
Genes (48): ARHGAP35 ATP2B3 CAV2 CBLB CCL25 CCNB3 CD40 CLDN10 DCN DNAL4 EFNB1 ENTPD4 EP300 FADD GRB2 GRIA2 H4C5 HBEGF HK3 IFNA10 IFNA7 IL5RA INHBC ITCH KLK3 LIMK1 NDUFB3 NTRK1 OR4F6 PIK3CA PIK3R2 PLA2G5 PLCB4 PPP1CA PRKACA PRKACG PRKCH PRPS1 PSME2 RALA RPS21 RPS6KA1 RPS6KA3 THBS1 UCK2 UQCRC1 XAB2 YWHAQ

Column: mmc1.xlsx-Tables1_Metabolic-related-Unnamed_85
Genes (47): ACTG1 ATF4 ATP2B4 CAV1 CBL CDC42 CHEK2 EFNA5 FGF18 FOXO1 GNAS GRB2 GRIA1 GSK3B H4C7 HSP90AB1 ICAM2 IFNA13 IFNA8 IFNLR1 IL6 MAPK10 MAPK13 MAPK3 MYL11 NDUFB1 NDUFB3 OR1C1 PIK3CG PIK3R1 PIK3R2 PIK3R3 PLPP1 POLR1E POLR3GL PPP1CB PRKACB PXN RPS7 SDHD SGSH SLC25A31 SNRPG THBS1 UBE2Q1 WIF1 YWHAQ

Column: mmc1.xlsx-Tables1_Metabolic-related-Unnamed_86
Genes (44): ANAPC10 AP1M2 B2M CASP9 CAV3 CDC23 CSF3R CXCR3 EFNB3 GNAI3 GUCY1B1 H2BW1 HLA-DRB1 ICAM3 IFNA10 IFNA14 INHBA ITK MAP2K1 MAP2K2 MAPK3 MAPK7 MTNR1A MYL12B NDUFB1 NDUFB2 OR4C15 PAICS PIK3CB PIK3CG PIK3R1 PIK3R2 PLCG1 PRICKLE2 PRKACG PRKCD RAC1 RPL10L SDHB SH3GLB2 SNRPE TBK1 TK1 WNT7A

Column: mmc1.xlsx-Tables1_Metabolic-related-Unnamed_87
Genes (45): BIRC2 CCNE1 CD68 CHP1 CLDN8 COL5A3 CSK EP300 F11R FGFR2 GNAS GRB2 H2BC21 HLA-DRA HLA-DRB1 IFNA13 ITK ITPR1 KITLG LAT LEPR MAPK3 NDUFA10 NDUFB2 NT5C1A NT5E OR1A2 PARD6A PIK3CA PIK3R2 PIP4K2A PLCB2 PLCG2 PLPP2 PORCN PTPRF RAC3 RCHY1 RPL7 RPS6KA4 SDHC SNRPF SOS1 TUBB6 WNT7B

Column: mmc1.xlsx-Tables1_Metabolic-related-Unnamed_88
Genes (41): ACTB APC CCL4L2 CD63 CHMP6 CLDN2 COX7B COX8A CTNNA2 CXCL9 DES EFNB2 GRB2 GRIN2A GSK3B GUCY1A1 HLA-DRA IFNA16 IFNG ITPR2 MAP2K1 MAP2K7 MAPK7 MTNR1B NDUFA10 NDUFAB1 OR4N4 PIK3CD PIK3R1 PLA2G1B PLCZ1 POLR2B PRKCE RHOA SNRPD2 TK2 TLN1 TNFRSF19 TUBB UBE2W WNT8A

Column: mmc1.xlsx-Tables1_Metabolic-related-Unnamed_89
Genes (40): ACTG2 AGTR1 ARHGEF12 ARPC1A AURKA BAD CDKN2A CLDN19 CLDN6 CXCR4 FOXO3 FRAT2 GLB1 GRIN2B GRM5 IFNA14 IL2 KIDINS220 LEP MAP3K2 MAPK1 MAPK3 MT-ND6 MYH7 NDUFAB1 OR56B1 PIK3CB PIK3R2 POLR3A PRKAG3 RASA2 RASSF5 ROCK2 SNRPD3 SUFU UPP1 VAV3 VTA1 WNT8B WWP1

Column: mmc1.xlsx-Tables1_Metabolic-related-Unnamed_90
Genes (38): ABLIM2 ATP2B1 ATP6V0E2 CASP8 CD40LG CDKN1C CLDN5 COL6A2 COX7A1 CTNNB1 CTSF ENTPD6 HRAS IL1R2 KIR2DL5A LEP MAPK8IP2 MC4R MOS MYH6 NCF1 NDUFA9 OR2A1 PIAS4 PIK3CD PPIL2 PPP2CB PRKACA PRKCG PRKCQ PRKG1 RAC1 RNF41 RO60 RPTOR SART1 TUBA3E WNT2

Column: mmc1.xlsx-Tables1_Metabolic-related-Unnamed_91
Genes (36): BCAR1 CALM3 CDKN1B CLDN1 CLDN11 CLDN15 COL6A3 COX7A2 COX7C DNAJC6 ELOC ENTPD5 GABRD IFNA16 KIT LAMC3 MANBA MAPK8 MAPK9 MT-ND5 MT-ND6 OR5I1 PIK3CG PIK3R3 PLA2G1B POLR2A PPP1R3C RAC1 RASGRF1 SMC3 SOS1 SRGAP1 SYF2 TLR3 TRIM21 WNT3

Column: mmc1.xlsx-Tables1_Metabolic-related-Unnamed_92
Genes (35): ARF6 ASAP1 CBLC CD70 CDK4 CDKN1A CLDN7 COL5A2 COX6C CRNKL1 EFNA2 ENTPD3 H3C4 ICAM1 IL26 ITPR1 MAN2B1 MAP2K5 MAPK1 MAPK10 MC5R NDUFA7 NDUFA9 OR2A12 PLCB1 PPP2CA PRKACB PRKCZ PTK2B RAPGEF1 SOS1 TLR4 TMSB4Y UBE3C WNT5A

Column: mmc1.xlsx-Tables1_Metabolic-related-Unnamed_93
Genes (37): ADORA2A ATP5F1B CDKN2D CHMP1B CLDN22 COL6A1 CTNNB1 EGFR ENTPD1 GABRE GIT1 GNB5 H3C1 IL19 LYN MAPK1 MT-ND5 MYL12B NDUFA8 NEO1 OR7D4 PLCB3 POLR2D PPP1R3A PPP2R1A PPP3CB PSAP RASA1 RASGRF2 RPS6KA1 TAB1 TNFRSF11B TRPC1 U2SURP UBE2J1 WNT16 WNT3A

Column: mmc1.xlsx-Tables1_Metabolic-related-Unnamed_94
Genes (37): ACTG1 ANAPC11 AR CCNA1 CLDN4 CTNS DCK DLG1 DVL3 EFNA1 FGFR4 GABRG1 GRIN1 H2BC18 HLA-C HNRNPA1 IL10 ITPR2 KIR2DL1 LAMA1 LEPR MSN NDUFA7 NT5C1B OR9A4 PLCB4 PLCG1 PRKACG PSD2 RAMP3 RPS6KB1 SLC25A31 TLR1 UQCR11 VAV3 WNT6 YWHAQ

Column: mmc1.xlsx-Tables1_Metabolic-related-Unnamed_95
Genes (36): ARPC1A CDKN2B CLDN3 CXCR6 DNAI2 DPYSL5 ELOB FOS FZD10 GABRG2 GRIN2A H3C8 HLA-B HRAS HTRA2 IL10RA ITGA9 LIPA MAP2K6 MMP14 NDUFA8 NT5C OR5C1 PAK1 PIK3R1 PLCB2 PLCG2 POLR2C PPP2R1B PPP3CA PRPF3 RAB13 RAC2 RAMP1 RPS6KB2 USP8

Column: mmc1.xlsx-Tables1_Metabolic-related-Unnamed_96
Genes (37): ACTA2 ACTB ADCY8 ANAPC13 AP1S2 AQR BAIAP2 CDKN2C CHAD CREB3L2 DVL2 ESAM GABRG3 GNAI3 GRIN2B GRM5 H3C11 HRAS IFT57 KIR2DS4 MAPK8 MAPK8IP3 NDUFA6 NME7 OR4K14 PIK3CA PIK3R2 PLD1 PRKCZ PSD4 RELT SAE1 SEMA3A SOS1 SRC TLR2 UQCR11

Column: mmc1.xlsx-Tables1_Metabolic-related-Unnamed_97
Genes (36): ADCY8 ADCY9 AK3 AP1M1 BCR CD48 COX6B1 CREB3L4 CRK CTNNA2 FSHB FZD5 FZR1 GABRP H3C6 HLA-DMB IL10RB IQGAP2 IRF5 LEP MAP3K6 MOS NDUFA6 NDUFV3 OR1L6 PAK4 PIK3CB PRDM4 PRPF4 RAC3 RAMP2 ROCK2 TSC1 UBA2 UNC5C WWP1

Column: mmc1.xlsx-Tables1_Metabolic-related-Unnamed_98
Genes (36): ADCY6 CACNA1D CASP3 CXCL12 EPOR FZD3 GABRR1 GRB2 H3C3 HLA-C HLA-DMA IL19 ITGA4 ITPR1 KIR2DS3 LAPTM4B LHB LSM3 MAPKAPK2 MT-ND4 NCKAP1 NDUFV3 NRP1 OR4L1 PARD6G PAX8 PIK3CD PIK3CG PKMYT1 POLR1H PPID RAP1A RHOBTB2 RYR1 SMC3 TCF7L1

Column: mmc1.xlsx-Tables1_Metabolic-related-Unnamed_99
Genes (35): ADORA2B AK7 ANAPC13 ATP6V1E2 BCL10 BID CASP9 CCR10 CDK2 CUL5 CXCR4 DKK1 GABRB3 GSK3B H4C1 HLA-A IFNGR2 IL11 IL6 ITGA3 LTA MAP3K12 MAPK3 MITF MT-ND4L NAPSA OR2M3 PIK3R3 PLA2G2C PLCB1 PPP1CC SDHD SF3B4 TJAP1 VAV3

Column: mmc1.xlsx-Tables1_Metabolic-related-Unnamed_100
Genes (35): ABI2 ADCY7 ADCY9 ADORA1 ATF4 ATP5F1C CDC26 CXXC4 F11R FGFR3 FZD2 GNB1 HEXB HLA-B IL10 IL17A IL3RA IL4 ITGA2B ITPR2 KEAP1 LAT MAX MT-ND2 MT-ND4 OR2T12 PCNA PIK3R1 PPIH PPP1CA PSEN1 RAC1 RAP1B SDHB SPTAN1

Column: mmc1.xlsx-Tables1_Metabolic-related-Unnamed_101
Genes (34): ADCY5 AP3S1 ARAF CALML6 CASP8 CLDN14 COX6B2 CRKL DVL1 F2 FGFR1 FYN GABRB2 GRIN2C H3C2 IL18 IL3 IRF7 ITGA7 KIR2DL4 MAPK1 MT-ND4L NTF4 OR14C36 PDCD1 PLCD1 PPP1CB PPP2R2A PPP3CB PRKCI SDHC SLU7 SYVN1 TTK

Column: mmc1.xlsx-Tables1_Metabolic-related-Unnamed_102
Genes (33): ADORA2A BUD31 CLDN19 CTNNB1 CXCR2 CYP4A22 EP300 F2R FOSL1 GMPS GRIN2D IL5 IRAK2 ITGA5 MAPK3 MT-ND2 MT-ND3 OR11H6 PIK3CA PIK3R2 PKMYT1 PPP3CA PRKCB PRKN RARB RASA1 SEMA5B SSB SUMF1 TFAM TNFRSF9 ULBP1 XCR1

Column: mmc1.xlsx-Tables1_Metabolic-related-Unnamed_103
Genes (32): ADCY10 ADCY7 ARHGEF6 CACNA1C CDK2 CLDN9 COL5A1 COX4I2 COX6B2 CUL1 FGF14 FGF9 FOS GABRB1 H3C10 HAP1 HRAS IL2RG KIR2DS1 MCOLN1 NPR2 NTF3 OR2T34 OSM PHF5A PKLR PPP2R2B PPP2R5A PTK2B PTPRF SH3GL3 SKP2

Column: mmc1.xlsx-Tables1_Metabolic-related-Unnamed_104
Genes (32): AP1S1 AVPR1A CCNE2 CDC26 CDC42 CLDN15 COL4A6 COX7B CXCR1 FPR3 GDF5 H3C15 IL2RB INSR IRAK1 ITGA9 MSN MT-ND1 NOS1 OR2T10 PIAS2 PIK3CG POLR3K PPA1 PRKCA RARA RPS6KA2 RRAS SEMA3B SRSF10 ULBP2 WNT10A

Column: mmc1.xlsx-Tables1_Metabolic-related-Unnamed_105
Genes (32): AVPR1B CACNA1F CBLB CCNB2 CD226 CLDN11 COX7A1 CUL7 E2F5 FGF8 FPR2 GSK3B H3C12 HEXA IL15RA ITGAL KIR2DL2 MT-ND3 OR2T8 PDGFRB PIK3CB PLCB2 PLCB3 POLR1B RAP1A RPS6KA3 SNCA SOS1 SRSF6 TSG101 VAV3 WNT4

Column: mmc1.xlsx-Tables1_Metabolic-related-Unnamed_106
Genes (32): CACNA1S CD99 CDK4 COL2A1 COX4I2 COX7A2 CUL1 FGF17 FGF7 FPR1 H2BW2 HLA-A IL15 ITGAM KIR2DL3 NDUFB10 NPC1 OR2T3 OSM PIK3CD PIK3R1 PIK3R3 PLCB4 PNP PPP2CB PPP2R5E ROCK2 RPS6 SEMA3E SMAD3 SNRPA SOS2

Column: mmc1.xlsx-Tables1_Metabolic-related-Unnamed_107
Genes (32): ADCY8 ADORA2B CBL CLDN22 COL3A1 COX6C COX7B2 CXCL13 DPYSL2 ERBB4 FBXW7 FGF16 FGF6 H2AB1 ITGAD MAD2L2 MT-ND1 NCF1 NDUFS8 NPR1 OR2W3 PIK3R2 PPP1R3D PPP2CA RAP1B RBM8A RRM2B SLC17A5 TCF7 TNFRSF10A TNNC2 WEE1

Column: mmc1.xlsx-Tables1_Metabolic-related-Unnamed_108
Genes (32): ADRA1D ATP5MG CASP3 CHP1 CNTNAP2 COL4A1 CTNNA3 CUL2 CXCL10 E2F4 FGF10 FGF5 H3-5 HSPA1L HTR4 IFNG IL15RA IRAK3 ITGAE LIMK2 LTB MAPK1 NDUFC1 OR6V1 PDE1A POLR2J2 PPP2R1A PPP2R5D RYR2 SCARB2 SMAD4 SRSF7

Column: mmc1.xlsx-Tables1_Metabolic-related-Unnamed_109
Genes (31): ADRA1B ATP5F1B ATP6V0E1 CLDN7 CUL3 E2F3 GRB2 H2AC20 HRAS HSPA1B HTR5A HYAL1 IFNGR1 IFNGR2 LIMK1 MPZ MTOR NDUFC2 NOX3 OR6Q1 PAK4 PARVB PLCB1 POLR2J2 PPP2R5C RAC1 RYR3 SNRPA1 TNFRSF1A TNFRSF25 TP53

Column: mmc1.xlsx-Tables1_Metabolic-related-Unnamed_110
Genes (29): ABLIM1 ADCY9 ADRA1A CLN5 COL4A2 ERBB3 FGF11 FGF3 GRIN1 GRM1 HNRNPM HPRT1 HTR6 IL15 ITGA4 MAPK8 MPZL1 MYL12B NDUFA11 NDUFS1 OR9I1 PIK3CA PPP2R5B RAPGEF4 TCF7L2 TNFRSF10D TP53 UBE3B UQCRB

Column: mmc1.xlsx-Tables1_Metabolic-related-Unnamed_111
Genes (31): ADCY6 BRAF CHP1 COX6A2 CTSA CUL4A CYBA E2F2 FGF12 FGF4 GART H2AB2 HSPA2 HTR7 IFNG IL22RA1 ITGA3 KCNMB4 NDUFB10 NDUFV2 OR13C2 PCK2 PIK3CB PPID PPP2R1B PTPRC ROCK2 SMAD2 SNRPB SOD1 SYK

Column: mmc1.xlsx-Tables1_Metabolic-related-Unnamed_112
Genes (31): CALML6 CD40LG CHUK COL4A4 CUL4B FGF13 GRIN2B H2AJ HTR2A IFNB1 IFNGR1 ITGA2B KITLG MAPK3 MRAS NDUFB6 NDUFS8 NECTIN3 OR1G1 ORC1 PAPSS1 PCK1 PHKG1 PIK3CD PIK3CG PLA2G2C RAB11FIP4 SEMA7A TPP1 TRA2B WNT1

Column: mmc1.xlsx-Tables1_Metabolic-related-Unnamed_113
Genes (30): ANAPC2 APC2 ARHGEF1 CD40 CLDN4 CLTA COX6A1 COX6B1 EPHA1 FGF1 GAB1 GALR3 GSK3B IFNB1 ITGA8 MAPK8 MICB NDUFC1 NDUFS4 OR3A3 ORC2 PAPSS2 PHKG2 PLA2G1B RAF1 SH3GL1 SNRPB2 SNRPD3 VAV1 VAV3
